Paper: PMC3931328
Gene lists read by software from the paper's tables and supplementary files (Rummagene). Names were converted to human gene symbols, whatever the organism studied; row order is not kept.

Column: 2040-2392-5-10-S6.xls-Autism_vs_Controls-Unnamed_0
Caption: techniques, we used the investigated LCLs for RT-PCR of candidate mRNAs [see Additional file **6**]  Additional file 6: Table S8mRNA analysis of identified candidate proteins  Click here for file
Genes (12): ACTB, PCBP1, ECH1, GAPDH, EEF1D, HNRNPK, PGK1, PSME2, ATP5PD, PRDX2, ALDOC, TPI1

Column: 2040-2392-5-10-S6.xls-mut_vs_nomut-Unnamed_0
Caption: techniques, we used the investigated LCLs for RT-PCR of candidate mRNAs [see Additional file **6**]  Additional file 6: Table S8mRNA analysis of identified candidate proteins  Click here for file
Genes (18): PGK1, GLUD1, TPI1, HNRNPDL, ATP5PD, TAGLN2, PSME2, PRDX2, ACTB, ALDOC, ATP5F1B, GAPDH, PSMA1, ECHS1, ECH1, HNRNPK, EEF1D, PCBP1

Column: 2040-2392-5-10-S5.xls-Results-Unnamed_9; 2040-2392-5-10-S3.xls-Results-Unnamed_6
Caption: selected male controls [see Additional file 1: Table S1 and Figure S1]. Of the 1,21**5**  Additional file 5: Table S3Two-dimensional-DIGE results of ASD versus controls  Click here for file
Genes (19): PRDX2, HSPA5, ECH1, HNRNPK, PGK1, ATP5F1B, ACTB, TAGLN2, PSMA1, ATP5PD, EEF1D, ECHS1, HSPD1, GAPDH, HNRNPDL, ERP29, HNRNPA2B1, TPI1, PSME2

Column: 2040-2392-5-10-S5.xls-Summary-Unnamed_4
Caption: selected male controls [see Additional file 1: Table S1 and Figure S1]. Of the 1,21**5**  Additional file 5: Table S3Two-dimensional-DIGE results of ASD versus controls  Click here for file
Genes (10): TAGLN2, ERP29, GAPDH, PGK1, ACTB, ATP5F1B, HNRNPA2B1, PSMA1, PSME2, ECHS1

Column: 2040-2392-5-10-S5.xls-Summary-Unnamed_9
Caption: selected male controls [see Additional file 1: Table S1 and Figure S1]. Of the 1,21**5**  Additional file 5: Table S3Two-dimensional-DIGE results of ASD versus controls  Click here for file
Genes (10): PRDX2, EEF1D, HNRNPDL, PSME2, HNRNPA2B1, PSMA1, HSPA5, HNRNPK, ACTB, ATP5PD

Column: 2040-2392-5-10.pdf-4-Unnamed_0
Genes (15): ATP5F1B, HSPA5, HNRNPK, GAPDH, ACTB, EEF1D, ATP5PD, ALDOC, ECHS1, ECH1, PCBP1, ATP5F1A, HNRNPDL, HSPD1, GLUD1

Column: 2040-2392-5-10-S2.xls-Summary_networks-Candidates_selected_for_function_related_networks_in_Figure_1D
Caption: A list of the retrieved candidates and selected GO-terms is available in Additional file **2**  Additional file 2: Table S7Gene enrichment analysis of identified candidate proteins  Click here for file
Genes (8): GAPDH, ECH1, ATP5F1A, ALDOC, ATP5PD, PGK1, ATP5F1B, TPI1

Column: 2040-2392-5-10-S2.xls-Summary_networks-Unnamed_1
Genes (11): PCBP1, ERP29, PSMA1, RPL10, HSPD1, PSME2, HSPA5, HNRNPDL, HNRNPK, EEF1D, HNRNPA2B1

Column: 2040-2392-5-10-S2.xls-Summary_networks-Unnamed_2
Genes (7): TPI1, ATP5F1A, GLUD1, GAPDH, ATP5F1B, PRDX2, ATP5PD

Column: 2040-2392-5-10-S7.xls-Antibodies_used-Anibodies_used_for_Western_Blot_detection
Caption: mRNAs [see Additional file 6: Table S8] and Western blot analysis [see Additional file **7**]  Additional file 7: Table S9Western blot analysis of identified candidate proteins  Click here for file
Genes (21): RPL10, PGK1, ALDOC, HSPD1, PCBP1, GLUD1, ATP5PD, ERP29, HNRNPDL, SDHA, PRDX2, ATP5F1B, ECH1, ACTB, TAGLN2, TPI1, EEF1D, ECHS1, PSMA1, PSME2, GAPDH

Column: 2040-2392-5-10-S4.xls-Candidates_human-Official_gene_symbol
Caption: GLUD1; Table 1, Additional file 1: Figure S2, for full names see Additional file **4**  Additional file 4: Table S4List of candidates discussed in this publication  Click here for file
Genes (24): GAPDH, ALDOC, ERP29, ECHS1, GLUD1, RPL10, TPI1, PSME2, ATP5F1B, ATP5PD, ECH1, PCBP1, HNRNPDL, ACTB, PSMA1, HNRNPA2B1, HSPD1, PGK1, HNRNPK, PRDX2, EEF1D, ATP5F1A, HSPA5, TAGLN2
